Gene lists read by software from the paper's tables and supplementary files (Rummagene). Names were converted to human gene symbols, whatever the organism studied; row order is not kept.

Genes (26): ANK3, ANKRD36C, CAMK2G, DTNA, GFAP, GTF2I, HERC1, KTN1, MICAL2, MINK1, MYCBP2, NBPF10, NBPF20, NDRG2, NRCAM, PCM1, PUM1, RAP1GAP, RHOT2, SEC31B, SEMA3B, SGSM3, SPTAN1, SYNE1, UBR4, ZBTB20
Column: NIHMS2011862-supplement-1.pdf-6-PDE4DIP

Genes (10): ACADVL, ANK2, BAZ2B, DST, MACF1, MADD, MAP4, MAP4K4, SORBS1, TTC3
Column: NIHMS2011862-supplement-1.pdf-7-SEPTIN4

Genes (11): CAMKK2, DDX5, GIGYF2, HID1, HIP1R, JMJD1C, PLXNB1, RBM39, SEC31A, SUN1, TRO
Column: NIHMS2011862-supplement-1.pdf-9-TRIP12

Genes (213): ACLY, ACVR2A, ADCY5, ADNP, AGO4, AHDC1, ANK2, ANKH, ANKRD11, AP2S1, APBB1, ARID1B, ASH1L, ASXL3, ATG13, ATG9B, ATP1A3, ATP2B2, AUTS2, BCL11A, BRSK2, BTG3, CACNA1D, CACNA1E, CACNA2D3, CAMK2A, CAMTA2, CAPRIN1, CASKIN1, CDK13, CELF1, CELF2, CELF4, CGREF1, CHD2, CHD3, CHD8, CNOT3, CORO1A, CREBBP, CSNK1E, CSNK2A1, CSNK2B, CTCF, CTNNA2, CTNNB1, CUL3, CYFIP2, CYLD, DEAF1, DEDD, DIP2A, DIP2C, DLG4, DLL1, DNMT3A, DPYSL2, DSCAM, DYNC1H1, DYRK1A, EFTUD2, EHMT1, EIF3G, ELAVL3, EP300, FAM120A, FBXO11, FOXP1, FOXP2, GABBR2, GABRA1, GABRB2, GABRB3, GFAP, GIGYF1, GNAI1, GRIA2, GRIN2B, H3-3A, HAPSTR1, HDLBP, HECTD4, HNRNPD, HNRNPUL2, INO80D, INTS3, IRF2BPL, ITPR3, ITSN1, KCNB1, KCNMA1, KCNQ3, KDM3B, KDM5B, KDM6B, KIAA0232, KIF1B, KMT2A, KMT2C, KMT2E, KMT5B, KPNA1, LDB1, LRRC4C, MAP1A, MAPK8IP3, MARK2, MBD5, MED13, MED13L, MED23, MEF2C, MEIS2, MKX, MLXIP, MRFAP1, MYO18A, MYT1L, NAA15, NAA25, NACC1, NAV3, NCKAP1, NCOA1, NF1, NIPBL, NR3C2, NRXN1, NRXN3, NSD1, NUP155, OBSCN, PACS1, PAX5, PBX1, PHF12, PHF2, PHF21A, PIK3CA, PLXNA1, POGZ, PPP1R9B, PPP2R5D, PPP5C, PRDM16, PRH1, PRR12, PSMD11, PSMD12, PTEN, PTGDR2, PTK7, PTPRF, RAB11FIP4, RAI1, RALGAPB, RFX3, RORB, SATB1, SATB2, SCAF1, SCN1A, SCN2A, SETD5, SHANK2, SHANK3, SIN3A, SKI, SLC6A1, SMARCA2, SMARCC2, SPAST, SPEN, SPTBN1, SRCAP, SRPRA, STXBP1, SYK, SYNCRIP, SYNGAP1, SYT1, TAF4, TAOK1, TBL1XR1, TBR1, TCF20, TCF4, TCF7L2, TEK, TLE3, TLE4, TLK2, TM9SF4, TNPO3, TRAF2, TRAF7, TRIM23, TRIP12, TSC1, TSC2, UBR1, UBR5, VEZF1, WAC, WDFY3, XPO1, YWHAG, ZBTB20, ZMYM2, ZMYND11, ZMYND8, ZNF292, ZNF462
Column: NIHMS2011862-supplement-4.xlsx-Sheet2-Supplementary_Table_4_Top_ASD_risk_genes_from_recent_large_genomics_studies; NIHMS2011862-supplement-4.xlsx-Sheet2-Unnamed_1

Paper: PMC11328446
